Paper: PMC12232043
Source: Rummagene, which extracts columns of genes from supplementary tables. Genes are given as human symbols even where the study used another organism, and not in the table's order.

Column: PCN-79-415.nxml-Table_1-Gene_symbol
Genes (8): COLEC11, SPIB, GMIP, TH, FSCN2, SETDB1, FBXO47, OR2C3
